Paper: PMC12147039
Gene lists read by software from the paper's tables and supplementary files (Rummagene). Names were converted to human gene symbols, whatever the organism studied; row order is not kept.

Column: v1.xml-Table_3-Gene
Genes (7): STAG3, SMARCAL1, TINF2, POT1, TERF1, TERF2IP, TIMELESS
